Paper: PMC8438531
Gene lists read by software from the paper's tables and supplementary files (Rummagene). Names were converted to human gene symbols, whatever the organism studied; row order is not kept.

Column: Table_1.docx-0-Target_genes
Caption: top differentially expressed Adhesion molecules and Tight junction related gene sets from the GSEA (**Supplementary Tables 1A, B**)  (A) Adhesion molecules primer sequences. (B) Tight junction related gene set primer sequences  Click here for additional data file
Genes (10): NRXN2, CLDN9, ESAM, ITGAL, CNTN1, NCAM1, CDH15, NFASC, SPN, CD40

Column: Table_1.docx-1-Target_genes
Genes (9): CLDN19, TJP3, ACTN3, LLGL2, RRAS, PRKCB, PARD6A, ACTN2, PRKCG
